Paper: PMC7738982
Gene lists read by software from the paper's tables and supplementary files (Rummagene). Names were converted to human gene symbols, whatever the organism studied; row order is not kept.

Column: jcav12p0595.nxml--Gene_Markers
Caption: Most immune system components are implicated in the initiation and progression of melanoma 30, 3**1**  Correlation between APBB1IP and markers of various immune cells in the Tumor Immune Estimation Resource (TIMER)PurityPCD8ACD8BCD3DCD3ECD2CD19CD79ACD86CD115 (CSF1R)CCL2CD68IL10INOS (NOS2)IRF5COX2 (PTGS2)CD163VSIG4MS4A4ACD66b (CEACAM8)CD11b (ITGAM)CCR7KIR2DL1KIR2DL3KIR2DL4KIR3DL1KIR3DL2KIR3DL3KIR2DS4KLRK1 (NKG2D)NCR1 (NKp46)NCR2 (NKp44)NCR3 (NKp30)HLA-DPB1HLA-DQB1HLA-DRAHLA-DPA1BDCA1 (CD1C)BDCA4 (NRP1)CD11c (ITGAX)T-bet (TBX21)STAT4STAT1IFNγ (IFNG)TNFα (TNF)GATA3STAT6STAT5AIL13BCL6IL21STAT3IL17AFOXP3CCR8STAT5BTGF β (TGFB1)PD1 (PDCD1)CTLA4LAG3TIM3 (HAVCR2)
Genes (43): CD86, CD79A, KIR3DL3, STAT4, STAT1, STAT6, KIR2DL1, KIR3DL2, IRF5, CTLA4, HLA-DPA1, CCR7, IL21, KIR2DS4, HLA-DQB1, OCA2, HLA-DRA, IL17A, KIR2DL3, HLA-DPB1, VSIG4, CD2, CD163, CD68, CCR8, IL10, GATA3, CD8B, CD3E, STAT5A, STAT3, CCL2, LAG3, CD3D, KIR2DL4, BCL6, KIR3DL1, STAT5B, FOXP3, CD19, MS4A4A, IL13, CD8A
